Gene lists read by software from the paper's tables and supplementary files (Rummagene). Names were converted to human gene symbols, whatever the organism studied; row order is not kept.

Genes (33): STAU1, CELF1, HNRNPL, DDX17, PCBP1, HNRNPF, PTBP1, RBM14, HNRNPH1, MATR3, HNRNPAB, PCBP2, SRSF3, TIAL1, CELF2, RBM38, TARDBP, SRSF9, QKI, YBX1, SRSF7, FUS, EWSR1, DDX5, HNRNPC, HNRNPA1, SS18, CELF4, HNRNPU, SRSF6, MBNL1, SRSF5, SRSF2
Column: 41598_2020_75057_MOESM1_ESM.xlsx-Table_S1-Table_S1_Expression_levels_average_TPM_of_RBPs_in_human_microglia_and_human_monocyte_from_Gosselin_et_al_Science_2017
Caption: either expressed in microglia or reported to be associated with neurodegenerative diseases (Supple. Table **S1**)  Supplementary Tables

Paper: PMC7582162
